Source: Rummagene, which extracts columns of genes from supplementary tables. Genes are given as human symbols even where the study used another organism, and not in the table's order.

Genes (415): AADAT, ABI3, ABL1, ACD, ACMSD, ADCY3, ADRA1A, AFMID, AGO1, AGO3, AGO4, AHR, AKT3, ALDOC, ALOX12, ALOX15, ALOX15B, ALOX5, ALOX5AP, ANAPC1, ANAPC10, ANAPC11, ANAPC15, ANAPC16, ANAPC2, ANAPC4, ANAPC5, ANAPC7, ARG2, ARK2C, ASAH1, ASF1A, ATM, ATR, AVPR1A, AVPR1B, B2M, BCL2, BCL6, BGLAP, BMAL1, BMI1, BMPR1A, BRAF, BRCA2, CABIN1, CALR, CBX2, CBX4, CBX6, CBX8, CCL27, CCNA1, CCNA2, CCNE1, CCNE2, CDC16, CDC23, CDC26, CDC27, CDK1, CDK2, CDK4, CDK6, CDKN1A, CDKN1B, CDKN2A, CDKN2B, CDKN2C, CDKN2D, CEBPB, CERS2, CERS4, CGAS, CHEK1, CHEK2, CISD2, CITED2, COMP, COQ7, CRYAB, CTC1, CXCL8, CYSLTR1, DDC, DEGS1, DNAJA3, E2F1, E2F2, E2F3, ECRG4, EDN1, EDNRA, EED, EEF1E1, EHMT1, EHMT2, EIF2AK1, EIF2AK4, ELAVL1, ENO1, EP400, ERCC1, ERF, ETS1, ETS2, EZH2, FBXO5, FH, FOS, FOXM1, FOXO1, FZR1, G6PD, GAPDH, GBA1, GHRHR, GLB1, GNA11, GNA12, GNA13, GNAI1, GNAQ, GNAS, GOT1, GOT2, H1-0, H1-1, H1-2, H1-3, H1-4, H1-5, H2AB1, H2AC14, H2AC20, H2AC4, H2AC6, H2AC7, H2AC8, H2AJ, H2AX, H2AZ1, H2AZ2, H2BC1, H2BC10, H2BC11, H2BC12, H2BC12L, H2BC13, H2BC14, H2BC15, H2BC17, H2BC21, H2BC26, H2BC3, H2BC4, H2BC5, H2BC6, H2BC7, H2BC8, H2BC9, H3-3A, H3-3B, H3-4, H3C1, H3C10, H3C11, H3C12, H3C13, H3C14, H3C15, H3C2, H3C3, H3C4, H3C6, H3C7, H3C8, H4C1, H4C11, H4C12, H4C13, H4C14, H4C15, H4C2, H4C3, H4C4, H4C5, H4C6, H4C8, H4C9, HAAO, HELT, HIRA, HK1, HLA-G, HMGA1, HMGA2, HRAS, HYAL2, ID1, ID2, IDE, IDO1, IDO2, IFNB1, IFNG, IGF1R, IGFBP5, IGFBP7, IL1A, IL1B, IL1R2, IL6, ING2, INHBB, INPP5D, JUN, KAT5, KAT6A, KDM6B, KDSR, KIR2DL4, KLF5, KMO, KYNU, LDHA, LEP, LIMS1, LMNA, LMNB1, LRRK2, LTA4H, LTC4S, MAGEA2, MAGEA2B, MAP2K1, MAP2K3, MAP2K4, MAP2K6, MAP2K7, MAP3K3, MAP3K5, MAP4K4, MAPK1, MAPK10, MAPK11, MAPK14, MAPK3, MAPK7, MAPK8, MAPK9, MAPKAPK2, MAPKAPK3, MAPKAPK5, MARCHF5, MDH1, MDH2, MDM2, MDM4, ME1, ME2, MIF, MINK1, MME, MNT, MORC3, MOV10, MRE11, MSH2, MSH6, MTOR, NAMPT, NBN, NEK4, NEK6, NF1, NFKB1, NMNAT2, NOS1, NOX4, NPM1, NR5A1, NSMCE2, NUAK1, NUP62, OPA1, PARP1, PAWR, PDCD4, PDHA1, PDK1, PDP2, PGK1, PHC1, PHC2, PHC3, PKM, PLA2G4A, PLA2R1, PLCB1, PLK2, PML, PNPT1, POT1, PRDM2, PRELP, PRKAA1, PRKCA, PRKCB, PRKCD, PRMT6, PRXL2B, PTEN, PTGDS, PTGER1, PTGER2, PTGER3, PTGER4, PTGES, PTGIS, PTGS1, PTGS2, QPRT, RAD50, RAD54B, RAD54L, RB1, RBBP4, RBBP7, RBL1, RELA, RING1, RNF2, ROMO1, RPP38, RPS27A, RPS6KA1, RPS6KA2, RPS6KA3, RSL1D1, RWDD1, S1PR1, S1PR2, S1PR5, SCMH1, SCO2, SEC63, SERP1, SERPINE1, SGMS2, SGPP1, SIRT1, SIRT2, SIRT3, SIRT5, SLC1A2, SLC2A1, SLC2A4, SLC30A10, SMC5, SMC6, SMPD3, SOD1, SP1, SPHK1, SPI1, SPTLC1, SRF, STAT3, SUZ12, TBX2, TBX3, TBXAS1, TDO2, TERF1, TERF2, TERF2IP, TERT, TFCP2L1, TFDP1, TFDP2, TH, TINF2, TLR4, TNF, TNIK, TNRC6A, TNRC6B, TNRC6C, TP53, TP63, TREX1, TWIST1, TXN, UBA52, UBB, UBC, UBE2C, UBE2D1, UBE2E1, UBE2S, UBN1, UGCG, ULK3, VASH1, VENTX, WNT1, WNT16, WRN, YBX1, YPEL3, ZKSCAN3, ZMIZ1, ZMPSTE24, ZNF277
Column: 12672_2024_987_MOESM1_ESM.txt--Table

Paper: PMC11052743
